Gene lists read by software from the paper's tables and supplementary files (Rummagene). Names were converted to human gene symbols, whatever the organism studied; row order is not kept.

Genes (6): ADORA2A, GRM5, ADORA2B, ADORA1, ADORA3, GRM1
Column: CN-17-422.nxml--Unnamed_1
Caption: **2**  List of gene and protein (Uniprot ID) names of receptors reviewed here. PDB: Protein Data Bank code is indicated only for the available experimental (not predicted by in silico modelling) 3D structureGene NameADORA1ADORA2AADORA2BADORA3GRM1GRM5

Paper: PMC6520591
